Source: Rummagene, which extracts columns of genes from supplementary tables. Genes are given as human symbols even where the study used another organism, and not in the table's order.

Genes (31): MYNN, SYT6, MACC1, SRRD, GNGT1, TRIM25, GMIP, ZFP57, MTMR6, CCDC186, SLC25A16, SMCR8, IFIH1, RGS11, FIBCD1, SCEL, RHOBTB1, CRYAA, MINAR1, MARS1, HSPB1, OPN5, KRT77, SULT1A2, PPP1R18, SEZ6, BRAP, ZNF493, PCID2, DUSP4, HLA-B
Column: v2.xml-TABLE_1-Gene_symbol

Paper: PMC8349453
